Gene lists read by software from the paper's tables and supplementary files (Rummagene). Names were converted to human gene symbols, whatever the organism studied; row order is not kept.

Genes (6): CD86, CD209, CD83, CD80, CCR7, CD14
Column: fimmu-13-1024509.nxml--Surface_markers
Caption: continue the experiments with 5-fold concentrated JPC secretomes. As illustrated in Figure 2A and **Table 3**  Efficiency of CD14+ monocyte-derived DC maturationDay 0CD83CD80CD86CD1aCD209CD197CD14HLA-DR

Paper: PMC9868599
